Source: Rummagene, which extracts columns of genes from supplementary tables. Genes are given as human symbols even where the study used another organism, and not in the table's order.

Genes (143): MCAM CD74 CD38 CD37 HLA-A HLA-DRA FAS PECAM1 CD163 CD24 CR1 FCGR3A TIGIT TREM1 KIR3DL1 FCER1A LAIR1 IL7R CCR2 CLEC4C NT5E CD1C ICOS NRP1 ICOSLG CD3D LAMP1 ITGB7 CD40 PVR C5AR1 CD83 PDPN CD200 CD84 ADGRG1 SELL SPN KLRB1 TNFRSF13B ANPEP IL2RA CD226 PTPRC CD55 OLR1 MS4A1 CD151 NECTIN2 THBD SIGLEC7 FCGR2A TNFRSF14 NCR1 CD48 CD28 CX3CR1 CD81 BTLA CCR5 CD14 CD79B CLEC12A CD40LG CCR4 LAG3 CD44 ITGA2B ITGAM SELPLG ICAM1 TNFRSF13C CD63 KLRK1 SIGLEC1 CR2 CD33 KIR2DL1 CLEC1B IFNGR1 SIRPA ITGA6 FCER2 F3 CD27 LILRB1 ITGB1 ITGA2 CSF2RA PDCD1 TFRC B3GAT1 CD36 ITGAL CD47 ENTPD1 KLRD1 ITGB3 TNFRSF9 ITGA1 SLAMF1 ITGA4 FCGR1A KLRF1 CD274 CSF2RB ITGAE CD109 CD19 CD5 CD8A CD93 CCR6 CD2 CD244 SELP CD4 CXCR5 KLRG1 IL2RB CD82 TNFRSF4 CD72 CD69 CXCR3 IL3RA CSF1R ITGAX SLAMF7 CTLA4 CD9 CD7 GP1BB CD58 CD99 SLAMF6 CD22 CD101 NCAM1 CD86 ITGB2 DPP4 CD52
Column: 41586_2025_9313_MOESM3_ESM.xlsx-ST-01-Unnamed_3; 41586_2025_9313_MOESM3_ESM.xlsx-ST-01-Unnamed_4

Genes (5): IL2RA RPL8 HLA-DQB1 PTPRC FBXO11
Column: 41586_2025_9313_MOESM3_ESM.xlsx-ST-06-Supplementary_Table_6_CRISPR_editing_protospacer

Genes (9): CD19 SELL CD81 CD40 CD27 CD4 PTPRC CCR7 IL7R
Column: 41586_2025_9313_MOESM3_ESM.xlsx-ST-08-Supplementary_Table_8_Antibodies

Genes (119): ADGRG1 PDCD1 CD83 CD9 SLAMF1 LAMP1 CD109 CD72 CCR4 ICOS CD58 CD86 ITGA2B CXCR3 BTLA CX3CR1 ENTPD1 CD69 CD55 CCR2 PVR PECAM1 DPP4 CD84 CD22 C5AR1 ICOSLG CD81 ANPEP ITGA6 NCAM1 SELL CD27 SIGLEC1 CD7 CD200 FAS NT5E IL7R ITGB2 SLAMF6 THBD FCER2 CD4 FCGR1A CD8A CD47 TNFRSF13C CD52 NECTIN2 CD82 ITGAE ITGB1 F3 NCR1 CD14 CCR6 IL3RA KLRK1 ITGB3 SELP SELPLG CD5 CD24 TIGIT CD36 PTPRC CTLA4 TFRC CLEC1B CD226 CD37 CCR5 TREM1 SLAMF7 CD2 CD93 CD274 CSF2RB LAIR1 ITGA1 CR1 TNFRSF4 SPN KLRB1 CD40LG CR2 CD163 KLRD1 CSF2RA CD44 CD38 CSF1R CD244 ICAM1 CD33 NRP1 KLRG1 CD63 CD101 TNFRSF13B CD28 CLEC12A CD99 TNFRSF14 CXCR5 SIGLEC7 CD74 KLRF1 MCAM CD40 CD151 LAG3 IL2RB CLEC4C IFNGR1 TNFRSF9 CD48 CD19
Column: 41586_2025_9313_MOESM3_ESM.xlsx-ST-09-Supplementary_Table_9_ADT_DGE_PTEN_Experiment

Genes (112): CD79B UBE2L3 SUGCT CD53 RPL29 RPLP0 SHMT2 RPS13 RPS14 RPS4X PKIG ELL3 SPIB GGA2 RPL41 CHCHD10 CYBA SHANK2 RPL13A HMCES RPL26 COX7B ATP5MC3 RPS9 DDIT3 RPL12 ISG20 EEF1A1 RPL10 LAPTM5 RPS5 RPS6 SUSD3 FDFT1 CPNE5 RPS23 RPS18 RPL19 RPS3 SERF2 RPLP1 RPS8 RPL7 HLA-B TXNRD1 RPS12 JCHAIN SSR2 LTB RPL34 SAT1 MRPL36 CALM1 ERH VPREB3 RPL31 OS9 RPL32 FAM3C TSLIG1 RPS3A FTH1 RPS2 CEBPB RNF187 EIF1 CYB561A3 RPL10A UCP2 COXFA4 ACY3 EPSTI1 NUCB2 DBI ATP5MJ RASSF6 PLPP3 COTL1 LSM10 RPS19 STK40 TOP1 ATP5MG RPL28 MIF RPL3 HLA-A RPS27 RPL13 RPS28 POLD4 TRIB3 HLA-C PFN1 RACK1 RAP1B ASTN2 SLC35F1 SNX6 RPS27L RPS15A COX6A1 RPL23A CHCHD3 SERINC2 RPS15 RBFOX2 CDKN1A RPL11 SARS1 EEF1G LUC7L3
Column: 41586_2025_9313_MOESM3_ESM.xlsx-ST-12-Supplementary_Table_12_PAX5_Interaction_Single_Genes

Genes (6): IL2RA PAX5 RPL8 PTPRC FBXO11 PTEN
Column: 41586_2025_9313_MOESM3_ESM.xlsx-ST-13-Supplementary_Table_13_Alignment_statistic_per_experiment; 41586_2025_9313_MOESM3_ESM.xlsx-ST-15-Supplementary_Table_15_Percentage_of_cells_passing_QC_per_modality_per_plate

Genes (7): FBXO11 IL2RA ID1 PTPRC RPL8 PAX5 PTEN
Column: 41586_2025_9313_MOESM3_ESM.xlsx-ST-14-Supplementary_Table_14_Number_of_cells_passing_QC_per_modality_per_plate

Paper: PMC12488502
